Paper: PMC10830865
Source: Rummagene, which extracts columns of genes from supplementary tables. Genes are given as human symbols even where the study used another organism, and not in the table's order.

Column: main.nxml-Table_2-Gene_name
Genes (5): PTPRG, ADAMTSL4, CD44, HMGB1, FBLN1
